Paper: PMC3089464
Gene lists read by software from the paper's tables and supplementary files (Rummagene). Names were converted to human gene symbols, whatever the organism studied; row order is not kept.

Column: gkq1323.nxml--Gene_name
Caption: of human HTT, ATXN3, ATXN7 and ATN1 cDNA are shown in Tables 1 and **2**  RT–PCR conditions applied for the indicated genesGAPDHHTTATXN3ATXN7ATN15′-ETSHTT (pre-mRNA)
Genes (5): ATN1 ATXN3 ATXN7 GAPDH HTT
